Paper: PMC12380620
Gene lists read by software from the paper's tables and supplementary files (Rummagene). Names were converted to human gene symbols, whatever the organism studied; row order is not kept.

Column: 41375_2025_Article_2679.nxml-Table_3-Gene
Genes (8): RAD50 BRCA1 BLM BRIP1 ATM BRCA2 NBN BARD1
